Paper: PMC8024355
Source: Rummagene, which extracts columns of genes from supplementary tables. Genes are given as human symbols even where the study used another organism, and not in the table's order.

Column: 41419_2021_3604_MOESM7_ESM.xlsx-Diff_genes_H3K4me3-Genes_only_DMSO
Caption: and control (DMSO)25. We noticed that upon ATRA treatment, no changes were observed for H**3**  Supplemental table 3
Genes (163): ABCB7 ACTN2 ACY3 ADAMTS1 ADCY1 ADGRL2 AGMAT AIF1L AKAP5 ALDH1A2 ARHGAP15 ARHGAP20 ARHGAP4 ARMCX5 ASAP1 ASIC1 ATP6V1G2 ATP8B4 B4GALNT3 BHLHE40 BICC1 BSN C1R CA11 CA5B CARD6 CCM2 CD96 CDH2 CDK5R1 CELSR2 CHN1 COL1A1 COL27A1 COL9A2 CR1L CTSD CTSG CYTL1 DDAH1 DENND2D DNAJA4 DRC7 EGR4 EMD EPB41L3 EVI2B FAM169A FCN1 FNDC10 GADD45A GJA3 GJB2 GLTPD2 GORASP2 GPR161 GPR183 GYG2 H2AC21 HCLS1 HK2 HRH3 INHA IRF4 KCNN4 KDM2B KDM3A KHNYN KIRREL2 KLF15 KLHDC7B KY LAMB1 LGALS1 LGR4 LITAF LOX LRG1 LRP4 LTC4S LY6G5C MAGEH1 MAML3 MANEAL MB21D2 MEAK7 MEGF11 MICAL2 MICAL3 MMAA MRGPRF MS4A7 MTMR6 MUC1 NAA10 NBPF15 NBPF9 NEURL1 OBSL1 ODAD4 OSMR OTUD5 OVOL2 P3H3 PAQR9 PDGFA PKN1 PLEKHB2 PODXL2 PRKCH PRPH2 PRTG PTK6 PTPRU RASD2 RASL10A RCAN2 REPS2 RIMKLA RUMY4 S100A4 S100A5 SAMD11 SAMD9 SASH3 SCN4B SEC16A SEMA3C SERPINB1 SH3TC1 SHISA2 SHISA5 SIX2 SLC16A6 SLC47A1 SMIM10 SNCAIP SPDYA SRGAP2B SRSF3 ST6GALNAC3 STAB1 STEAP3 STING1 SUSD4 TEKT2 TENT5B TFEB TGFB1 TGFB1I1 TMEM71 TMEM74 TNFRSF11A TRH TRIP6 TSPAN14 TTC7B TYRO3 UBE2V1 UPP1 USP27X ZNF704 ZSCAN4

Column: 41419_2021_3604_MOESM7_ESM.xlsx-Diff_genes_H3K4me3-Genes_only_ATRA
Caption: and control (DMSO)25. We noticed that upon ATRA treatment, no changes were observed for H**3**  Supplemental table 3
Genes (483): ABCA13 ABCG2 ACACB ACKR3 ACOT12 ACP5 ACSL4 ADAM19 ADAM8 ADAMTS10 ADAMTS2 ADCY3 ADCY6 ADGRG5 ADRA2B ADRB1 AIF1 AKR1B1 ALG13 ALKAL1 ALPK1 ANAPC15 ANK1 ANKRD13D ANKRD34B ANO5 ANXA2R ANXA9 AOX1 APOBEC3D APOBEC3G APOC1 APOL1 APOOL ARFGEF3 ARHGEF12 ARHGEF16 ARL5C ARMC12 ARMC3 ARPIN ARPIN-AP3S2 ARSD ARTN ASAP3 ASS1 ATP12A ATP2B4 ATP7A ATRX ATXN7L1 B3GNT4 B3GNT8 BAZ2B BCL2A1 BMP2 BMP3 BMP8A BOC BPI BTBD2 BTC C19orf38 C1QTNF2 C2CD4A CACNA1F CACNA1S CALML4 CAMK1 CAMK4 CARMIL3 CCDC184 CCDC22 CCDC28B CCNJL CCR1 CCZ1 CD244 CD300A CD300LB CD300LF CD302 CD320 CD99L2 CDK2AP1 CDKL2 CDV3 CENPB CENPI CEP170B CETN2 CFAP54 CHRNA5 CHRNB1 CHST15 CHST7 CIDEB CIMAP2 CLASP2 CLK1 CLSTN3 CMTM6 CNKSR2 CNOT12 COL19A1 COL2A1 CREB3L1 CRIP1 CRYGD CSTF2 CTHRC1 CTSS CYP1A1 CYP2E1 CYP2U1 CYTH4 CYTIP DAGLA DAND5 DCDC2 DDX1 DEF8 DMRT2 DNAI1 DOK2 DSEL DUSP15 DUSP19 DYDC1 EDN1 EFNA5 EFNB1 EHD1 ELOVL6 ENPP2 ENTPD1 ENTREP1 EPB41L2 EPHB1 EPHB3 EPOP ETV4 EVX2 F8 FAHD2B FAM167A FAM20A FAM3A FAM50B FANCF FGF5 FGR FOCAD FOXC1 FOXD3 FOXE1 FOXJ1 FOXO4 FSCN1 FUNDC2 G0S2 GAB3 GABRE GAD1 GADD45B GALNT16 GAPT GBE1 GBP4 GCM2 GHRL GIMAP1 GIMAP1-GIMAP5 GK GNB1 GNG4 GPD2 GPI GPR132 GPR88 GPSM1 GPX7 GRAMD1C GSDME GTF2A1 GTF2H2C GTF2IRD1 GXYLT2 H2AC11 H2AC18 H2AC4 H2AC7 H2BC11 H2BC18 H3C14 H3C2 H3C6 H3C8 HENMT1 HHIP HIC1 HLA-DMB HOXA13 HOXC8 HOXD13 HPDL HS3ST3A1 HSD11B2 HSF5 HVCN1 HYI HYLS1 ICAM3 ID3 IER3 IFITM2 IFNLR1 IGDCC3 IGFBP4 IGFBP6 INHBC INPP4B INPP5D IQSEC2 IRAK3 IRF6 ISL2 ITGA7 ITGAM ITGB5 ITGB7 ITPR3 ITPRIPL2 JHY KCNJ11 KDF1 KLF2 KRABD3 KREMEN1 LBR LDLRAD3 LEF1 LFNG LHX9 LIF LILRA5 LILRB2 LMO3 LPAR1 LPAR2 LRP1 LRP6 LRRC25 LTB LTB4R LTB4R2 LUZP1 LY6E LY75 LYZ MAFB MAOA MARVELD1 MATN3 MBNL1 MBOAT2 MCEMP1 MDK ME1 METTL24 MFSD2A MGA MGARP MGAT1 MIER2 MIOX MN1 MTUS2 MX2 MYCN MYL9 MYO5C NANOS3 NBEA NCALD NDRG1 NEIL1 NFATC2 NFATC4 NHLRC1 NLRP12 NME9 NMUR1 NOD2 NPM2 NRN1 NSDHL NSMF NTN3 NUAK2 NXPH3 OASL OCRL ODAD1 OPTN P2RX1 P2RX7 P2RY13 PADI2 PARD3 PARP15 PBK PCDHGA9 PCDHGB5 PCDHGB7 PDE3B PDK4 PDPR PER3 PHLDA2 PHLDB3 PIK3R6 PILRA PKD1 PLA2G4C PLCB2 PLD6 PLSCR4 POPDC1 PPM1M PPP1R14C PPP1R3F PRDM1 PRELID3A PRKCZ PROM1 PROS1 PROZ PRR15 PTMS PTPN7 PTPRF PTX3 PWP2 PYY RAB33A RAB9B RARG RASGEF1A RBM38 RBMX2 RBP5 RET RETN RFPL2 RGMB RHOC RINL RIPPLY3 RND1 RNF138 RPL10 RSAD2 RTL8A RUMY2 RUNX1 S100P S1PR1 SAT1 SCUBE1 SDSL SEC14L5 SEMA3A SEMA6B SERPING1 SF3A3 SGCA SGK1 SGPP2 SGSH SH2D3A SH2D3C SH2D4A SH3PXD2A SLC1A1 SLC24A4 SLC25A43 SLC26A11 SLC2A10 SLC30A3 SLC35E4 SLC38A1 SLC41A1 SLC45A1 SLFN12L SLITRK5 SMIM1 SMIM3 SMPD3 SMPD4 SORT1 SOX21 SOX30 SPACA6 SPATA13 SPEF1 SPIN2B SPIN4 SPINT1 SPINT2 SPSB4 SRGAP2C SRSF5 ST14 STEAP1 SULF2 SUV39H1 SYCP2L SYNC SYNM TAC4 TBC1D25 TBC1D9 TDRD1 TFPI TGM2 THBS1 TLR3 TMCC3 TMEM144 TMEM156 TMEM164 TMEM216 TMSB4X TNFRSF1A TNFSF12 TNFSF12-TNFSF13 TNS3 TOM1L1 TPBGL TRAF3IP3 TRIM32 TRIM36 TRIM6 TRIM6-TRIM34 TRNP1 TSHR TSPAN33 TSPYL2 TTC23L TTLL9 TTYH2 TWIST1 UBE2I UNC5B USP2 UST UXT VGLL3 VHL VMA21 VPS26A WLS WNT5B WNT9A WT1 XIAP XKR5 ZCCHC3 ZFP2 ZMAT1 ZMYM3 ZNF114 ZNF275 ZNF287 ZNF311 ZNF385A ZNF630 ZNF662 ZNF667 ZNF714 ZNF787 ZXDB

Column: 41419_2021_3604_MOESM7_ESM.xlsx-Sig_genes_MLL5_high_APL-GeneID
Caption: and control (DMSO)25. We noticed that upon ATRA treatment, no changes were observed for H**3**  Supplemental table 3
Genes (455): A2M AAK1 ABCA1 ABLIM1 ABO ACOT11 ADM5 AFF2 AGO1 AK9 AKAP8 AKR1B1 ALDH3A2 ALPK3 AMDHD2 ANKH ANKRD35 ANKS6 ANO5 AOAH APOE ARAP2 ARHGAP12 ARHGAP4 ARHGEF11 ARID1B ARL3 ARL5B ARMC5 ASPRV1 ATF4 ATP10D ATXN1 ATXN1L B9D2 BACE2 BACH2 BCLAF1 BGN BICDL1 BLTP1 BMAL1 BMP8A BPI BRAF BRWD3 C1QB C1QC C1QTNF4 C1QTNF6 C1R C1orf226 C2 C4A CAMK2D CBX4 CCDC186 CCNL1 CCNT1 CD244 CD27 CD40 CD8A CDHR5 CDKL5 CDYL2 CEACAM1 CELF6 CEMP1 CEP85L CERK CFAP410 CFAP70 CHCHD6 CHIC1 CHIC2 CLEC4D CLINT1 CLK1 CLK3 CLPTM1L CNTNAP1 COL18A1 COL1A1 COL1A2 COL23A1 COL4A1 COL6A2 COL6A3 COLQ COX19 CP CPNE5 CPQ CRACR2A CRB2 CREBRF CSF1 CSRNP1 CTSK CTSL CWC25 CYP1B1 CYTL1 DDIT4L DDX3X DDX5 DENND5B DGKG DHRS12 DHRSX DIPK1A DMPK DNAJC18 DNHD1 DTNBP1 EBF3 EID3 EIF1 ELF3 ELK4 ENG EPHA1 ERN1 ERP27 ESRP2 ETS1 ETV3 ETV5 EXOC3 EXOC6B FAIM FAM135A FAM199X FAM20A FAM53C FASTKD5 FBN1 FCGBP FCGRT FCHSD2 FCRL1 FCRL5 FGFBP2 FGFR1 FHIP2A FLOT1 FLT1 FN1 FOSL2 FOXO1 FXN GAA GARRE1 GCNT2 GGTA1 GLB1L GPC6 GPR18 GPR3 GPR35 GPRIN3 GRIN2C GRIN3A GRK5 GTF2IRD2 GZF1 GZMA GZMK H6PD HAPSTR1 HDC HIF1A HIPK1 HIPK2 HLA-E HLA-F HTR2B IDUA IER2 IFI44L IFRD1 IGF1R IGFBP5 IKZF2 ING3 INPP4A IPMK IQSEC1 IRAK1 IRAK2 IRF1 IRGQ IRX1 ITGA1 ITGB5 ITPR1 JCHAIN JMJD6 JUNB JUND KANK3 KANSL1 KCNA3 KCNC3 KCNJ14 KDM4C KIAA1614 KIF13A KIF13B KIF21B KLF12 KLHDC4 KLHL11 KLHL36 KLRB1 KMT2E KPNA5 KTI12 L3MBTL1 LCOR LGMN LHFPL4 LIFR LIN7A LMTK2 LPGAT1 LRFN1 LRIG1 LRMDA LRP1 LRRC3 LRRC37B LRRC4B LSR LTBP2 LTBP3 LYST MAFB MAFF MAGI3 MAML1 MAN1C1 MAP3K2 MARCKS MASP2 MAST1 MCF2L MCL1 MCTP1 MCTP2 MED13L MEF2D MERTK MGAT4A MIDEAS MKLN1 MLLT6 MN1 MOAP1 MROH7 MTCL1 MTMR3 MUC20 MUC5B MXRA8 MYH11 MYH7B MYLK4 MYO1D N4BP3 NAV1 NCOA2 NDEL1 NEB NELL2 NEURL1 NFKBIZ NID2 NISCH NKPD1 NOTCH2 NR1D2 NR4A2 NRIP1 NSUN5 NT5E NTNG2 NXF1 OLFML2B OSBPL10 OSBPL5 P2RY10 PANX2 PATJ PAX5 PCBP3 PCBP4 PCDHGC3 PCNX2 PDE4B PDZD8 PEAK1 PEAK3 PFKFB3 PGAM2 PHF1 PHKA2 PHLDA1 PIK3CD PIWIL4 PLAUR PLCG1 PLCG2 PLCH2 PLD1 PLEKHB1 PLEKHG6 PLIN4 PMPCA PNPLA7 POLG2 POMT1 POU2AF1 POU6F1 PPM1A PPP1R15A PPP1R15B PRDM11 PRKCH PRKRIP1 PTGER2 PTGER3 PTPRE PYGM QTGAL RAB11FIP4 RAB43 RALGPS1 RAPGEF1 RAPGEF2 RAPGEF6 RASA3 RASGRP1 RASSF1 RASSF5 RBL2 RBM4 RBPMS RCN3 REC8 REL RFX3 RFX8 RGPD5 RGPD6 RICTOR RILPL1 RIN2 RIT1 RLIM RNF43 RORA RRP12 RUFY3 RXFP4 SAMTOR SBDS SCARF2 SDC1 SDC3 SDE2 SERTAD2 SESN3 SF1 SIAH1 SIGLEC10 SIPA1L1 SIVA1 SKIL SLAIN1 SLAMF7 SLC14A1 SLC18A2 SLC22A15 SLC24A3 SLC26A1 SLC4A7 SLC4A8 SLC60A1 SMAD7 SMAGP SNX30 SPATA31G1 SPIN3 SPRN SPRY2 SRSF5 STAT5B STRC SYNPO2 TAGLN TAX1BP1 TBC1D22A TBC1D9 TCF7 TCL1A TF TIAM1 TLE3 TMC6 TMC8 TMEM150A TMEM255B TMPRSS9 TMSB15B TNS2 TRAK1 TRERF1 TRIO TRPM2 TSPOAP1 TSSC4 TTBK2 TTC21A TTN TTYH1 TULP4 UBL3 UCP3 ULK2 UNCX USP53 VASN VCAN VPS13A VSIG10L WNK1 ZBTB20 ZBTB37 ZC3H12A ZC3H12B ZFAND2A ZMYM2 ZNF219 ZNF292 ZNF318 ZNF394 ZNF460 ZNF469 ZNF628 ZNF787 ZNF8 ZNF800 ZXDB
